Gene lists read by software from the paper's tables and supplementary files (Rummagene). Names were converted to human gene symbols, whatever the organism studied; row order is not kept.

Genes (7): CD274, CD4, CD8A, MLH1, MSH2, MSH6, PMS2
Column: KONI_A_1824632_SM4422.docx-0-Visualized_Antigen
Caption: Supplemental Material  Click here for additional data file

Paper: PMC7553533
